Paper: PMC7376238
Gene lists read by software from the paper's tables and supplementary files (Rummagene). Names were converted to human gene symbols, whatever the organism studied; row order is not kept.

Column: 41598_2020_68786_MOESM1_ESM.xlsx-16-Haycock-telomere_SNPs-Unnamed_3
Caption: the direction and magnitudes of their effects, and the MR-Egger intercept tests (Supplementary Tables **10–11**)  Supplementary information
Genes (10): ACYP2, PXK, ZNF208, DHX35, NAF1, TERT, ZBTB46, ZNF676, STN1, CTC1
